Paper: PMC6625976
Source: Rummagene, which extracts columns of genes from supplementary tables. Genes are given as human symbols even where the study used another organism, and not in the table's order.

Column: 41467_2019_11058_MOESM11_ESM.xlsx-Allergic_Asthma_Replication-Unnamed_3
Caption: all 58 CpGs (Supplementary Data 6). Replicated CpGs included several sites annotated to the ACOT**7**  Supplementary Data 7
Genes (148): ACOXL, ADARB2, ALOX15, ANKRD11, ANKS3, ANP32A, AREL1, ARG1, ARHGAP10, ARID3A, ATG14, BATF2, BMERB1, BNIP3L, CACUL1, CCDC117, CCDC30, CCDC92, CHI3L1, CIROZ, CLC, CPSF4L, CSRNP1, CYRIA, DAP, DAPK2, DEDD2, DOCK1, EEFSEC, EFCAB14, EHD1, ELANE, EPS15, EPS15L1, EPX, EVL, FAM50B, FUCA1, GATAD2B, GFPT2, GNL2, GOLGA3, GPI, GPR68, GUSB, HCLS1, HDAC4, HEXA, HIP1, HLA-DOA, HTT, IKZF1, IL18, IL33R, INPP5A, INTS4, JAM3, KIAA0319L, KIAA1549L, LAPTM4A, LASP1, LIMD1, LMAN2, LPIN1, LRP3, LSM14B, MAML3, MAP1LC3C, MCF2L2, MCM2, MDH2, MED1, MED29, MEGF6, METRNL, MFSD6, MLLT1, MR1, NACC2, NADK, NEUROD1, NPL, NR0B2, OR10P1, OXNAD1, PANX1, PCYT1A, PDE6H, PEA15, PEAK1, PGLYRP4, PHGR1, PLEKHA7, PLGRKT, PPM1H, PRG2, PRG3, PRKCH, PRKG2, PRTN3, PTGDR2, RAB11FIP3, RAB11FIP4, RASA3, RBL2, RGL1, RGS14, RIPOR3, RNASE11, ROPN1L, RPS6KA2, S100A9, SAFB2, SCAMP2, SERINC5, SFSWAP, SH3PXD2B, SIGLEC8, SIK2, SLC25A33, SLC38A12, SLC45A4, SLC7A1, SLPI, SND1, SORCS2, STAT4, STEAP4, STING1, STK39, SUSD6, TADA2B, TFR2, TMEM141, TNFRSF21, TNN, TOMM34, TPRA1, TRERF1, TRIM26, TRNT1, TSHR, VGLL4, WDFY4, ZBED8L, ZBTB32, ZFPM1, ZNF862

Column: 41467_2019_11058_MOESM11_ESM.xlsx-Allergic_Asthma_Replication-Unnamed_16
Caption: all 58 CpGs (Supplementary Data 6). Replicated CpGs included several sites annotated to the ACOT**7**  Supplementary Data 7
Genes (307): ACOT7, ACSBG2, ACTN1, ADAM22, ADGRA2, ADGRL1, ADRB2, AFAP1, ALDH6A1, AMIGO2, ANKRD11, ANKRD16, ANKS3, AOPEP, AREL1, ARG1, ARHGAP10, ARID1B, ARL2, ASS1, ATF6B, ATG14, ATG7, B3GNT5, BCL11A, BNIP3L, C11orf58, C11orf91, C1orf105, CAB39, CACUL1, CCDC117, CCDC30, CCDC86, CCDC9B, CCR6, CDK12, CEACAM18, CELF2, CFAP251, CHI3L1, CHRAC1, CLC, CLCN2, CLEC1B, CNOT6, COLGALT2, CPSF4L, CRYBB1, CTSB, CXCR2, CYB561, CYBA, CYBC1, DAP, DAPK2, DBNL, DCAF5, DEGS2, DGLUCY, DNAH10, DNAJB8, DNALI1, DOCK2, DPH3, DRC8, DYRK2, EFCAB14, EHD1, EIF4E2, ENPP4, EPS15, EPS15L1, EPX, ETFBKMT, ETFRF1, ETV3, EVL, EXO1, FAM50B, FBXO11, FHIT, FLT1, FOXP1, FREY1, GAMT, GAPDH, GATAD2B, GLS, GNL1, GPR26, GPR65, GPX3, GTF2F2, H2AC15, H6PD, HCLS1, HES3, HIP1, HIPK2, HLA-DOA, HPSE, HRH1, HTT, IGSF6, IKZF1, IL1R2, IL33R, IL5RA, INPP4A, INSRR, INSYN2A, INTS4, IQSEC1, ITGA7, KCNG2, KCNH2, KDM4B, KIAA0319L, KIF3A, LAPTM4A, LCN2, LGALS14, LGR6, LIMD1, LMAN2, LMNB1, LPIN1, LRCH3, LRP3, LRRC20, LYPLA2, LYSMD2, MAP1LC3C, MAPKAPK2, MARF1, MCM2, MCPH1, MECOM, MECR, MED16, MFSD6, MGAT5, MGRN1, MGST2, MITF, MKS1, MMADHC, MMP23B, MOG, MORF4L1, MOSPD3, MR1, MTA3, MYCN, MYLIP, MYRF, NACC2, NCAPD3, NCOA6, NEUROD1, NFIA, NFKBIA, NOS3, NPL, NQO2, NR0B2, OPA1, OVOL1, PAF1, PANX1, PCCA, PCYT1A, PDE6H, PEA15, PGAM5, PLGRKT, PNPLA1, POLR1H, PPIC, PRDM1, PRG2, PRG3, PRKAG2, PRKCH, PRKCQ, PRKG2, PRND, PRORP, PRTN3, PSMA7, PSTPIP1, PTPRN2, QRFP, QTGAL, R3HDM4, RAB11FIP3, RAB11FIP4, RAN, RAP2B, RASA3, RASSF2, RBL2, RBPJ, RERE, RHBDD2, RHOJ, RIPOR2, RNASE11, RNF34, ROPN1L, RPL23, RPS19BP1, RPS6KA2, RRBP1, RREB1, RRP9, RUVBL1, S100A9, SAFB, SCAMP2, SELENOF, SEMA4D, SEMG2, SERINC5, SERPINC1, SFSWAP, SGK1, SH3PXD2B, SIGLEC8, SIK2, SLA2, SLC12A7, SLC25A25, SLC25A26, SLC25A33, SLC38A12, SLC39A7, SLC43A3, SLC45A4, SLC51A, SLC75A1, SLC7A1, SMAD9, SMIM1, SMIM24, SMTNL2, SND1, SORCS2, SPI1, SPRED2, SPSB1, SSBP3, ST3GAL1, ST3GAL3, STK32C, STK39, STMN1, STYXL1, SUSD6, SYNPO2L, TADA2B, TAPBP, TARDBP, TEX12, TIPE1, TLCD3A, TMED9, TMEM123, TMEM68, TNFRSF21, TNIK, TNN, TOMM34, TPRG1L, TRERF1, TRIM26, TRIM31, TRMT112, TRNT1, TSHR, TSLIG3A, TSPAN18, TTC21A, UBE2D2, UBE3C, URB1, UTP14C, VCP, VGLL4, VKORC1L1, VSX2, WARS1, WDFY1, WDFY4, WDR59, WLS, XPC, ZBED8L, ZBTB22, ZBTB32, ZFPM1, ZMIZ1, ZNF22, ZNF385C, ZNF526, ZNF862

Column: 41467_2019_11058_MOESM7_ESM.xlsx-EWAS_of_Allergic_Asthma-Other_nearest_gene
Caption: differentially methylated CpGs ranked on significance associated with current asthma are shown in Table **3**  Supplementary Data 3
Genes (943): AACS, ABCA13, ABCA4, ABCC1, ABCC11, ABCC2, ABCC3, ABCD4, ABHD17C, ABL1, ACACB, ACAP2, ACCS, ACKR3, ACOT7, ACOXL, ACSL3, ACSM1, ACSM6, ACTBL2, ACTN1, ADA, ADAM12, ADAM19, ADAR, ADARB1, ADARB2, ADGRA2, ADGRG1, ADGRL1, ADGRV1, ADORA3, ADTRP, AFF3, AFG2A, AHDC1, AHI1, ALAS1, ALDOB, ALOX15, AMFR, AMIGO2, AMN1, ANAPC1, ANKFY1, ANKRD11, ANKRD13A, ANKRD33B, ANKRD42, ANKRD44, ANKRD52, ANKS3, ANP32A, ANXA1, ANXA4, ANXA6, AP5B1, APCDD1, APIP, AREL1, ARG1, ARHGAP10, ARHGAP19, ARHGEF28, ARHGEF3, ARHGEF33, ARHGEF37, ARID1A, ARID1B, ARID3A, ARID3B, ARL4A, ARMC7, ARPP19, ARSG, ASS1, ATF6B, ATG14, ATG7, ATN1, ATP2A2, ATP2A3, ATP2B4, ATPAF2, AUH, AUTS2, AVL9, AXIN1, B3GNT2, BACH1, BATF2, BBOF1, BCAS4, BCKDHA, BCL11A, BCL2L1, BICD2, BIN3, BIRC3, BMERB1, BMP10, BNIP1, BNIP3L, BOD1, BOLA2, BORCS5, BRD1, BTAF1, BTBD7, BTG1, C11orf24, C11orf42, C19orf53, C1orf105, C2CD2, C9orf50, CAB39, CABIN1, CABLES1, CACNA1D, CACUL1, CAMK1D, CAMK2G, CAP1, CAPN1, CAPN7, CARMIL1, CARS2, CATSPERE, CCDC117, CCDC174, CCDC30, CCDC32, CCDC57, CCDC88B, CCDC92, CCL18, CCL2, CCM2, CCND1, CCNYL1, CCR3, CD101, CD14, CD55, CD58, CD83, CD9, CDC14A, CDCP1, CDH23, CDK5RAP2, CDK6, CDKL3, CEBPA, CELF2, CELF6, CENPM, CEP128, CFAP119, CFAP251, CHAC1, CHCHD3, CHGA, CHI3L1, CHIT1, CHMP3, CHP1, CHRM1, CHST11, CIB2, CIROZ, CKLF, CLASP1, CLC, CLEC12A, CLEC16A, CLEC3B, CLEC5A, CLIP1, CLN8, CLNK, CMA1, CMBL, CNGA4, CNRIP1, CNTN5, COL11A2, COL15A1, COPS3, COPS8, CORO2A, COTL1, COX10, CPAMD8, CPEB4, CPO, CPSF4L, CRACDL, CREB1, CREB5, CRISP1, CRTC3, CRY2, CRYBB1, CSF2RB, CSRNP1, CSRP1, CTNNBL1, CTNND1, CXADR, CXCR1, CXCR4, CYB561, CYP11A1, CYP24A1, CYP7B1, CYRIA, CYRIB, DAAM1, DAP, DAPK1, DAPK2, DAZAP1, DBI, DDC, DDX28, DEDD2, DEF6, DENND2D, DHX8, DIS3L2, DLGAP1, DNAAF10, DNAH17, DNAJC22, DNAJC3, DNER, DOCK1, DOCK2, DOCK8, DOP1B, DPF3, DRAXIN, DRC8, DSCAML1, DYNC1H1, DYRK2, EARS2, EDRF1, EEFSEC, EFCAB14, EFNB2, EHD1, EIF4A3, EIF4E2, EIF4G1, ELANE, ELAPOR1, ELF1, ELL3, ENPP4, ENTPD4, EPB41, EPB41L3, EPS15, EPS15L1, EPS8L3, EPSTI1, EPX, ERGIC1, ERLIN1, ERMAP, ERMN, ETS1, ETV3, ETV6, ETV7, EVL, EXD2, EXOSC9, EYS, FADS2, FAH, FAM110B, FAM151B, FAM193B, FAM50B, FAM76B, FAXDC2, FBH1, FBN2, FBP1, FBRS, FBXL13, FBXO41, FECH, FGGY, FHIT, FIG4, FLT1, FNDC3B, FOXJ2, FOXJ3, FOXN2, FOXO1, FOXP1, FRRS1, FRY, FRYL, FTO, FUCA1, FUCA2, GABBR1, GALC, GALNT10, GALNT12, GALNT16, GALNT3, GATA4, GATAD2A, GATAD2B, GCNT4, GDF5, GFOD1, GFPT2, GGCX, GLB1, GLI2, GLI3, GNA12, GNA14, GNG12, GNL1, GNL2, GNLY, GOLGA3, GPC6, GPD2, GPI, GPR176, GPR26, GPR68, GPT2, GPX3, GRAMD1C, GRB10, GRM8, GSDMC, GSG1, GSTM3, GSTO2, GUSB, H2AC15, H6PD, HAAO, HAUS5, HCLS1, HDAC4, HDAC7, HEATR1, HEBP2, HECTD2, HHAT, HIBADH, HIP1, HIPK2, HLA-DOA, HM13, HMBS, HMGXB4, HNRNPLL, HNRNPM, HOMEZ, HPSE, HRH1, HSD17B12, HSF2BP, HSP90AA1, HTT, IBTK, IFFO1, IFFO2, IGF1R, IKZF1, IKZF3, IL13, IL16, IL18, IL1R1, IL1R2, IL2RA, IL3, IL33R, IL34, IL4, IL5RA, INO80C, INPP4A, INPP5A, INPP5D, INSC, INTS4, IQSEC1, IRAG1, IRAK2, IRS2, ITGA5, ITGB1, ITGB6, ITIH1, ITPKB, ITPR1, ITPR2, JAM3, JARID2, JAZF1, JOSD1, KANK4, KANSL1, KAT6B, KCNG2, KCNH2, KCNJ6, KCNS2, KCTD15, KCTD4, KDM4C, KHDRBS3, KIAA0319L, KIAA0408, KIAA1549L, KIF13A, KIF5B, KIF5C, KLF12, KLF6, KLHL36, KNOP1, KRABD3, KREMEN1, KRT13, KRT2, KSR1, LAPTM4A, LASP1, LCN2, LGALS4, LGALSL, LGR6, LIF, LIMD1, LIMK2, LIPC, LITAF, LMAN2, LMNTD1, LMTK2, LONP2, LPIN1, LPIN2, LRCH1, LRCH3, LRP1B, LRP3, LRP4, LRRC1, LRRC20, LRRC23, LRSAM1, LSM14B, LSM3, LTBP1, LTBP2, LYN, LYSMD2, LZTFL1, MAGI1, MAMDC2, MAML3, MAP1LC3C, MAP2K1, MAP3K7CL, MAPK1, MAPK13, MAPK14, MAPKAP1, MAPKAPK2, MAPRE1, MAT2B, MCF2L2, MCM2, MCPH1, MDH2, MECR, MED1, MED29, MEGF6, MERTK, METRNL, METTL8, METTL9, MFSD6, MGAT3, MGAT5, MGRN1, MIB1, MICAL1, MICAL2, MICU1, MIF4GD, MITF, MKS1, MLLT1, MMD, MMP13, MN1, MNT, MPST, MR1, MRAP, MRPL44, MSI2, MSMP, MTAP, MTCL1, MTHFS, MVB12A, MVB12B, MYCL, MYEOV, MYH9, MYL9, MYLIP, MYO1E, MYRF, MYSM1, NAB1, NACC2, NADK, NARF, NCK2, NCOA6, NCOR2, NCR2, NDRG2, NDRG4, NECTIN1, NEDD4, NEK2, NEK3, NEK7, NEUROD1, NFAM1, NFATC2, NFATC2IP, NFIA, NFIC, NFKBIA, NGF, NIBAN2, NKIRAS2, NNMT, NOS1AP, NPEPPS, NPL, NPLOC4, NPRL3, NR0B2, NR2C2, NR3C1, NR6A1, NRCAM, NSD2, NSMCE2, NSUN3, NT5DC3, NTRK1, ODF1, OLFML1, OPA1, OR10P1, ORAI1, OSBPL11, OSBPL5, OSBPL8, OTUD1, OXNAD1, P3H2, P4HTM, PAFAH2, PAG1, PAGR1, PANX1, PAPSS1, PAPSS2, PATJ, PAXBP1, PCCA, PCDH7, PCDHGA8, PCED1B, PCSK6, PCSK7, PCYT1A, PDCL, PDE6A, PDE6H, PDE9A, PDLIM7, PEA15, PEAK1, PEX2, PFKP, PGAM2, PGLYRP4, PHACTR4, PHF20, PHGR1, PHTF2, PI4KA, PIAS1, PICALM, PIK3AP1, PIK3C2B, PIK3C3, PIK3R1, PIK3R3, PIK3R6, PIP5K1B, PITPNC1, PITPNM2, PIWIL4, PKD2L1, PKHD1, PLAC8, PLCL2, PLEKHA7, PLEKHG7, PLGRKT, PLPP3, PMFBP1, PMP22, PNLIPRP3, PNN, PNRC1, POLM, POLR3E, POPDC2, POR, PPARGC1B, PPFIA1, PPM1H, PPP2R5E, PRCP, PRDM1, PRDX5, PRG2, PRG3, PRKAB1, PRKAG2, PRKCB, PRKCH, PRKCQ, PRKG2, PRMT2IP, PRMT5, PRORP, PRTN3, PSMG1, PTAFR, PTBP2, PTGDR2, PTGER4, PTPA, PTPN18, PTPRC, PTPRE, PTPRJ, PTPRS, PTS, PXN, QDPR, QKI, QTMAN, RAB11FIP1, RAB11FIP3, RAB11FIP4, RAB31, RAB37, RAB5C, RALGDS, RAP2B, RAPGEF5, RASA3, RASGRF1, RASGRP1, RASSF2, RASSF3, RBL2, RBM33, RBPJ, RCAN1, REG4, RERE, RFTN2, RFX2, RFXAP, RGL1, RGS14, RGS3, RHBDD2, RHOBTB2, RIBC2, RIPOR1, RIPOR2, RIPOR3, RMI2, RNASE11, RNF10, RNF103-CHMP3, RNF157, RNF24, RNF34, ROPN1L, RORA, RPA1, RPE65, RPH3AL, RPL24, RPS6KA2, RPTOR, RRBP1, RREB1, RRP9, RTN3, RUMY2, RUNX1, RUNX2, RUNX3, RUSC2, RXRA, RYBP, RYR3, S100A10, S100A8, S100A9, SAFB2, SAG, SAP30L, SCAMP2, SCEL, SCMH1, SEC16A, SEC31B, SECISBP2, SEMA4A, SEMA4B, SEMA4D, SERINC3, SERINC5, SERPINB3, SERPINC1, SERPINE2, SESN1, SETD1A, SF3B3, SFSWAP, SGK1, SGMS1, SGPL1, SH3BP2, SH3PXD2B, SH3TC2, SIAH2, SIGLEC8, SIK2, SIPA1L3, SKOR1, SLC10A1, SLC12A7, SLC1A3, SLC20A2, SLC23A2, SLC24A3, SLC25A25, SLC25A26, SLC25A33, SLC35D4, SLC38A1, SLC38A12, SLC38A2, SLC39A13, SLC39A9, SLC41A1, SLC43A3, SLC45A4, SLC4A5, SLC68A1, SLC6A1, SLC75A1, SLC7A1, SLC7A14, SLC7A6, SLC9C2, SLPI, SMIM1, SMOX, SMYD3, SND1, SNX2, SORCS2, SORD, SPAST, SPATA31G1, SPRED2, SPSB1, SPTAN1, SSBP2, SSBP3, ST3GAL1, ST3GAL3, ST7, STAG1, STAMBP, STAR, STAT4, STAT6, STEAP4, STING1, STK24, STK38, STK39, STMN1, STRN4, STX2, STX6, SUSD1, SUSD6, SV2B, SV2C, SVIL, SYNDIG1, SYNPO2L, SYTL3, TADA2B, TAPBP, TBC1D8, TCF7L2, TCHP, TDRD5, TET3, TFR2, TGFA, TGFB1I1, TGFB3, TGFBR2, TGOLN2, THADA, TIFAB, TIPE1, TLR4, TMC1, TMC3, TMCC1, TMCC2, TMCC3, TMED3, TMEM141, TMEM170B, TMEM212, TMEM51, TNF, TNFRSF21, TNFSF8, TNIK, TNN, TNR, TOMM34, TPCN1, TPM3, TPRA1, TPRG1, TRAPPC11, TRAPPC9, TRDMT1, TREM2, TRERF1, TRIB1, TRIM26, TRIM31, TRIO, TRNT1, TSHR, TSPAN18, TTC27, TTC7B, TUBD1, UBAC2, UBE3C, UBR1, UCP3, ULBP3, UPK3A, USP7, VANGL2, VAPA, VDAC1, VGLL4, VLDLR, VPS35L, VPS53, VTI1A, WDFY2, WDFY4, WDR20, WDR25, WDR59, WFDC1, WLS, WNK1, XIRP1, XPO6, XPR1, YPEL5, YWHAZ, ZBED8L, ZBTB20, ZBTB22, ZBTB32, ZBTB48, ZBTB7C, ZC3H18, ZFAT, ZFPM1, ZNF319, ZNF34, ZNF398, ZNF653, ZNF662, ZNF827, ZNF862, ZYX

Column: 41467_2019_11058_MOESM5_ESM.xlsx-EWAS_of_Asthma-Other_nearest_gene
Caption: for significant EWAS results are shown in the supplementary material for Asthma (Supplementary Data **1**)  Supplementary Data 1
Genes (229): ABHD17C, ACCS, ACKR3, ACOT7, ADA, ADGRL1, ADORA3, ANAPC1, AP5B1, ARID1A, ARPP19, ATG14, ATPAF2, AUH, AVL9, BACH1, BCAT1, C10orf71, C1orf105, CACNA1S, CACUL1, CCDC127, CCDC174, CCDC57, CDC14A, CDH23, CDK6, CELF6, CEP76, CFAP119, CHGA, CHI3L1, CLASP1, CLC, CLN8, COL11A2, COL15A1, COPS8, CRTC3, CXXC5, CYB561, CYTH1, DAP, DAZAP1, DNAAF10, DNER, DRAXIN, DYNC1H1, EARS2, EEFSEC, EHD1, EIF4A3, ELAPOR1, ELMO1, ENPP4, EPS15L1, EPX, EVL, EXD2, FADS2, FARSA, FAXDC2, FIG4, FOXJ3, FRRS1, FUCA2, GABPB1, GALC, GALNT16, GALNT7, GDF5, GGCX, GID8, GLB1, GLI3, GLUL, GNLY, GPR26, GSTM3, HDAC4, HIBADH, HIPK2, HNRNPLL, HNRNPM, HRH1, HSD17B12, IL13, IL1R2, IL2RA, IL3, IL4, INHBB, INO80C, INPP5A, KCNH2, KCNMA1, KSR1, LGALS4, LGR6, LIF, LMNTD1, MAN1C1, MAP3K7CL, MAPK13, METRNL, MGAT3, MICAL2, MNT, MRAP, MRPL44, MSANTD1, MSI2, MTCL1, MTMR7, MVB12B, MYCL, MYEOV, MYL9, MYLIP, MYO1E, MYRF, MYSM1, NACC2, NADK, NARF, NCOR2, NDRG2, NECTIN1, NGF, NHSL3, NIBAN2, NOS1AP, NR0B2, NR2C2, NR3C1, NRCAM, OAF, P3H2, P4HTM, PCCA, PCDHGA8, PDZK1IP1, PHGR1, PI4KA, PIAS1, PIK3AP1, PIK3R3, PLK2, PMP22, PNLIPRP3, POPDC2, PPARGC1B, PRKCZ, PSMC5, PTGDR2, PTPRE, PTPRS, PTS, RAB11FIP1, RAB11FIP4, RASGRP1, RASSF2, RASSF3, RGS14, RIN3, RNF122, RPE65, RPS6KA2, RPTOR, RRBP1, RREB1, RXRA, S100A10, SALL1, SCEL, SEC31B, SEMA7A, SEPHS2, SERINC5, SERPINC1, SGPL1, SH3BP2, SLC22A5, SLC25A26, SLC45A4, SLC66A2, SLC68A1, SLC7A1, SMIM1, SNX2, SPRYD4, SSBP3, ST7, STAT1, STAT4, STRN4, STX2, STX6, SUSD6, SVIL, SYNDIG1, SYVN1, TAF4B, TAOK3, TBC1D22A, TENT5A, TGFB3, THADA, TJP3, TMCC1, TMED3, TNIK, TNR, TOMM34, TPCN1, TRIB1, TRIO, UCP3, UPK3A, USP7, VANGL2, VPS13B, WDR46, YPEL5, ZBTB48, ZDHHC3, ZFAT, ZFPM1, ZNF862

Column: 41467_2019_11058_MOESM10_ESM.xlsx-Replication_Asthma-Unnamed_16
Caption: posterior portion of the inferior turbinate and analyzed with the Infinium Human Methylation 450K BeadChip**6**  Supplementary Data 6
Genes (81): ACOT7, ADGRA2, ADGRL1, CACNA1S, CCDC86, CCDC9B, CHI3L1, CLC, CRTC3, CYB561, CYBC1, DAP, DCAF5, DEGS2, DENND3, EHD1, ENPP4, EPS15L1, EPX, ETFRF1, EVL, GAMT, GLS, GPR26, GPR65, HES3, HIPK2, HRH1, KDM4B, KIF3A, LMAN2, LRRC14B, LTO1, MKS1, MMP23B, MYLIP, MYRF, NACC2, NOS3, NR0B2, OVOL1, PCCA, PDZK1IP1, PFDN6, PLK2, PPIC, PRKCZ, QTGAL, RAB11FIP4, RAN, RASSF2, RFLNA, RNF122, RPS19BP1, RPS6KA2, RRBP1, RREB1, RUVBL1, SALL1, SEMA7A, SERINC5, SERPINC1, SGK1, SLA2, SLC25A26, SLC39A7, SLC45A4, SLC7A1, SMIM1, SPRYD4, SUSD6, SYVN1, TBC1D22A, TMEM127, TOMM34, URB1, WDFY1, ZBED4, ZFAT, ZFPM1, ZNF862

Column: 41467_2019_11058_MOESM8_ESM.xlsx-EWAS_of_BDR-Other_nearest_gene
Caption: overlapping across phenotypes like FeNO, allergic asthma, environmental IgE sensitization, and total IgE (Tables **4**)  Supplementary Data 4
Genes (114): ABLIM2, ACTR3, ACVRL1, ADAM29, ADAMTS4, ADARB1, ADRA2C, AKAP11, ARSB, ATL3, ATP8B4, AVPR1A, CCDC136, CCDC181, CD82, CDK6, CDRT4, CELF4, CLASP1, CLYBL, COPS8, CORO2A, COX14, COX20, CROCC, DACT1, DAPK3, DDX46, DENND2A, DIP2C, EEF2K, EIF4B, EPO, FAM76B, FLI1, FN3KRP, FOXK1, FTO, GALNS, GATAD2A, GDA, GTPBP4, HADH, HARS1, HECTD4, HOMER3, HOXA4, HTR1D, ICOSLG, IER3, ING1, INO80, IRX4, KCNJ4, KIAA1217, KIF1B, LEPR, LGALS8, LSM11, LSM4, MAPK10, MBD1, METTL15, MICAL3, MTMR3, MVB12B, NCAM1, NCF2, NTM, NUF2, OSBPL1A, PALLD, PARD6G, PAX7, PCDH10, PDE1C, PEAK1, PKNOX2, PLEC, POU2AF2, PRKACG, PROK2, RIN3, RIPK1, RIPOR2, RRH, RSPO4, SCGB1A1, SERPINB11, SETBP1, SLC6A13, SLC7A5, SMARCB1, SNTG2, SNX24, SORCS3, SPAG9, STIM1, STK31, STON2, TANK, TDRP, TGM4, TRAF3IP3, TUBG2, UCHL5, UNC13C, USP40, UVSSA, XRCC4, YTHDF1, ZFYVE21, ZNF213, ZNF787
